Gene lists read by software from the paper's tables and supplementary files (Rummagene). Names were converted to human gene symbols, whatever the organism studied; row order is not kept.

Genes (13): B2M EBF1 HOXA5 RPL13 RPL32 SEMA3A SEMA3B SEMA3C SEMA3D SEMA3E SEMA3F SEMA3G TCF3
Column: keac654_supplementary_data.docx-1-Gene
Caption: the ACR/EULAR 2010 ACR/EULAR criteria [20, 21]. Clinical characteristics of patients are detailed in **Supplementary Table S1**  Click here for additional data file

Paper: PMC10321103
